Paper: PMC10797748
Source: Rummagene, which extracts columns of genes from supplementary tables. Genes are given as human symbols even where the study used another organism, and not in the table's order.

Column: 12967_2024_4886_MOESM1_ESM.xlsx-Table_S1-Table_S1_The_gene_list_of_the_ophthalmic_targeted_exome_sequencing_panel_included_736_genes
Genes (731): CCDC88A, SERPINI2, CRYBA4, LRMDA, ALDH1A3, WDR36, AGK, PHOX2A, SAMD11, MYO5A, LSS, MAPKAPK3, ATIC, ALX1, ADAMTS18, AIPL1, SLC25A46, UCHL1, CWC27, AGPS, EFEMP1, ASXL1, CNGB1, TUBGCP4, HADHA, KRIT1, MTRFR, ROM1, EDN3, CENPF, PLK4, TULP1, KRT3, ARSG, ATCAY, GDF6, PCYT1A, GUCY2D, RAB3GAP2, CRYBA2, C1QTNF5, PIEZO2, OPA3, UBE3B, TRNT1, KCNJ13, CNGA3, EBP, MAK, FOXC2, MYO7A, SLC24A1, TGFBI, CLRN1, RXYLT1, SNAI2, ASPH, PGK1, FANCG, BBS1, TXNL4A, ELOVL1, POMT1, CEP19, CLPB, STRA6, TUBB3, HK1, RDH12, LAMA1, KRT12, MFSD8, SBF2, PTCH2, NDP, RHO, ITPR1, KIF21A, EIF2B2, BCOR, FZD5, SLC16A12, MIP, COL2A1, CISD2, SERPINH1, INPP5E, AHI1, FDX2, PYCR1, PAX6, WFS1, DGUOK, TEK, FLNB, TYRP1, POMGNT1, ALDH18A1, IGFBP7, COL11A1, RPGR, PEX13, TMEM126A, BBS10, PAX3, NTRK1, MKKS, KCTD1, PPT1, TPP1, GRN, NIPBL, REEP6, NOG, MKS1, PAFAH1B1, PEX10, NHS, WDPCP, COLQ, IMPDH1, COX15, CRYBB2, ITM2B, SLITRK6, FAM161A, MPLKIP, ANTXR1, ATP1A3, AGBL1, TCOF1, NPHP4, ROBO3, SEMA3E, ALG1, POLR1D, FKRP, RAX, SUFU, CERKL, PEX3, POLG2, PEX2, VSX2, MYH3, SMCHD1, ATP7B, KIZ, POMK, TBC1D20, ACO2, NEK2, IFT81, LDLRAD2, TRIM37, LCA5, ARL13B, ACVRL1, SCARF2, CHMP4B, PIK3R1, LIM2, DCN, UNC45B, CLCC1, PET100, CRYGS, SNRNP200, PEX6, SIAH1, DOCK6, MTTP, GNPTG, EP300, CEP250, IDH3B, COA8, IDH3A, RAB18, HEXB, DNMT3A, NOD2, WRN, KCNV2, TUBGCP6, GSC, SIX6, SALL2, TCTN2, ALG6, SUCLA2, USH1C, CRYGD, ACBD5, PRPF6, HDAC6, PITX3, ACTBL2, MAP2K2, RP2, GLA, ADGRA3, LRAT, POLR3B, DHCR7, HPS5, HYCC1, FNBP4, NYX, HPS6, GNPAT, LCAT, FAM111A, ASPA, COL18A1, RTN4IP1, RPGRIP1L, BMP4, MCOLN1, DTHD1, CHMP1A, CRPPA, PITX2, ESCO2, CA2, AMACR, APTX, SIX3, NEUROD1, YME1L1, FZD4, RAB3GAP1, LRIT3, IMPG1, GCNT2, RARB, RP1, ABCC6, YAP1, CTNNA1, BEST1, ESPN, AP3D1, CHN1, SMAD4, POC1B, MNAT1, TTC8, ENSA, SLC38A8, ADAMTS2, ABHD5, ERBB3, MASP1, AAAS, APOA1, VHL, PRPH2, MEF2C, BBIP1, PLP1, SIL1, CTSA, TCF4, LYST, TAT, ADAMTSL4, TBC1D24, DNM1L, TREX1, CLN5, ECM1, HSD17B10, TCIRG1, CTNNB1, CFAP410, ERCC8, ELOVL4, KERA, ATF6, RCBTB1, TTR, PEX26, PEX5, SLC4A11, SLC4A4, PRPF31, CDHR1, GJA8, GALNS, PXDN, FLNA, OCA2, MC1R, BBS5, OPN1SW, TMEM216, GNB3, CCT2, NPC1, BBS9, TENM3, GM2A, MAB21L2, NAA10, ASRGL1, LRP5, NAGA, ZIC2, FBXL4, CRYBB1, PCDH15, CRTAP, HSPG2, CA4, CASK, PDZD7, DDX11, FBLN5, BLOC1S6, FRMD7, CHRDL1, BBS4, ZNF423, PASK, ARL3, POC5, ATOH7, FGFR2, USP9X, PAX2, POMT2, ERCC3, ARL6, ALX3, USP45, CAPN5, TRAPPC11, NOTCH2, BSG, GFER, FTL, SDHA, CEP164, INVS, OR2J2, CDH23, HCCS, TWNK, MAF, SLC45A2, FDXR, DHDDS, SLC2A10, HESX1, CYP1B1, EPG5, DHODH, BBS7, VAX1, WHRN, PDE6A, GPR179, CTC1, RB1, PORCN, CNGB3, LAMB2, JAG1, PEX1, ACTG1, CHST6, CRX, SH3PXD2B, ZEB1, TMEM138, RECQL4, MMACHC, RBP3, TRIM32, P3H2, LARGE1, SPP2, CYP27A1, PRSS56, ALDOA, DHX38, ADIPOR1, CDH3, FA2H, BFSP2, ACOX1, ACTA2, HMX1, PLOD3, GUCA1A, SLC25A4, FREM1, TUB, CNGA1, KLHL7, PMM2, USH1G, GTF2H5, RGR, OCRL, PIGL, SPG7, EMC1, CLCN7, CACNA2D4, RPE65, GNAT2, ADAM9, NRL, CSPP1, TNFRSF11B, EXOSC2, CNNM4, AGBL5, UBE3A, FRAS1, RBBP8, TTLL5, KIF11, RAI1, HMGB3, UBIAD1, ABCA4, CRYAA, TWIST1, NF1, ABHD12, RDH11, KIAA1549, ASAH1, CFAP418, IQCB1, POLH, CHM, VSX1, PRPF4, IFT38, IBA57, PRDM13, CRYBB3, TIMM8A, BLOC1S3, OPTN, FOXL2, ATAD3A, ABCB6, DST, TBCE, TINF2, BFSP1, GBA2, FKTN, USH2A, MAN2B1, VIM, RGS9BP, ALMS1, RBP4, AIRE, EYA1, CHRNE, EPHA2, GH1, PDE6H, CRYGC, AFG3L2, RRM2B, PEX12, CRYGB, OPN1LW, FLVCR1, HPS4, NTF4, ZNF469, CHRND, SLC39A5, SAG, PCNT, UNC119, COL4A2, CTNS, PUF60, SIX2, RIMS1, FOXC1, DTNBP1, ARHGEF18, ISCA2, SALL4, COL4A1, CANT1, DNA2, ERCC5, BMP1, SOX9, DRAM2, PRPS1, TMEM67, HSD11B2, HSF4, SURF1, ADGRV1, MFN2, MYOC, ECEL1, HEXA, B3GALNT2, ERCC2, ARSB, CABP4, PDE6D, SLC52A2, LOXL3, SYNE1, PRCD, PITPNM3, GLB1, CBS, RPL14, CC2D2A, COL9A3, FBN2, TEAD1, PLOD1, ZEB2, PIKFYVE, SEC23A, DPM1, XYLT2, NF2, GPR143, PRPF3, ADAMTS10, GDF3, FXN, SPATA7, LTBP2, IMPG2, LZTFL1, ARX, PEX16, CRYAB, KIAA0586, RLBP1, SDCCAG8, ACTB, ADAMTS17, ERCC6, ARHGAP31, GJA3, TOPORS, NLRP1, SOX2, LRP2, CRYBA1, TDRD7, COL9A2, GRM6, RPIA, NEU1, GNA11, PQBP1, CRIM1, PHYH, MERTK, GALNT15, CHST14, TTPA, RPGRIP1, GSN, ZNF408, KIF7, TRPM1, HOXB1, FBN1, EIF2B1, MVK, PDE6C, SBF1, SMARCA4, OTX2, CEP78, COL9A1, MOGS, RDH5, TUBA8, GUCA1B, OSTM1, PDE6G, TMCO1, PDE6B, WDR73, PANK2, BCS1L, GALT, SACS, CHRNA1, NBAS, MFRP, SLC24A5, SLC52A3, SORD, NMNAT1, PLG, PNPLA6, OAT, CTDP1, PTPN11, HPS1, TYR, HGSNAT, PCARE, SUOX, GNAT1, RS1, ASB10, ARR3, SETX, CREBBP, SOST, AGXT, SMPD1, COX10, RP1L1, ATM, OSGEP, ACOT1, NR2E3, TIMP3, PRPF8, CYP4V2, GP1BA, PRDM5, EYS, OPA1, NR2F1, CFH, PEX7, RGS9, GALC, SRCAP, CIB2, CEP290, MITF, COL4A3, IFT27, COL4A4, HDGFL3, TFAP2A, TCTN3, ALG3, FREM2, GALK1, SOX10, HARS1, B3GLCT, SRD5A3, SLC7A14, CRB1, OPN1MW, GRIP1, ERCC1, PACS1, FANCA, EDNRB, OFD1, SEMA4A, CLDN19, ALG2, ALDH3A2, NPHP3, MYRF, BBS12, AP3B1, IDUA, TSPAN12, TACSTD2, COL8A2, SPECC1L, TMX3, MAP4K4, FKBP14, CACNA1F, PROM1, SMOC1, NPHP1, ZNF513, TMEM237, LYZ, AHR, RAB28, SLC33A1, VPS13B, GJA1, RD3, ERCC4, TSC2, FYCO1, CHD7, SHH, SNX10, PABPN1, BLM, TMEM231, B3GAT3, FOXE3, PEX14, POLG, ARL2BP, AGRN, CLN3, RAX2, IFT140, VCAN, ATP13A2, BBS2, GLIS3, WDR19, PLA2G5, STS, HPS3, IFT172, GRK1, CPSF1, TSC1

Column: 12967_2024_4886_MOESM1_ESM.xlsx-Table_S2-Unnamed_21
Genes (13): GPR143, FZD4, FBN1, LRP5, OPN1LW, FRMD7, CACNA1F, COL2A1, ZEB2, COL11A1, PAX6, TSPAN12, GPR179
